Source: Rummagene, which extracts columns of genes from supplementary tables. Genes are given as human symbols even where the study used another organism, and not in the table's order.

Genes (22): SP100, IRF7, HLA-F, PTAFR, ISG15, TGFB1, HERC5, BST2, ICAM1, OAS1, HLA-DPA1, IFI27, SMAD9, SMAD5, IFITM3, STAT1, IFI6, TGFBR1, HLA-DRA, SMAD1, OAS3, MX1
Column: elife-79811-supp1.docx-1-Genes
Caption: confirmed by qRT-PCR, northern blotting, or western blotting. The sgRNAs sequences were listed in **Supplementary file 1a**  Sequences for sgRNA, PCR primer, siRNA and shRNA.(a) sgRNA sequence. (b) Primers for PCR. (c) siRNA and shRNA sequences. (d) The primer for RNA pull down (RPD) probe synthesized. (e) The Primers for ChIP-PCR

Paper: PMC9744440
